Paper: PMC5537224
Source: Rummagene, which extracts columns of genes from supplementary tables. Genes are given as human symbols even where the study used another organism, and not in the table's order.

Column: 41467_2017_178_MOESM4_ESM.xlsx-Upstream_Regulators-Upstream_Regulator
Caption: were categorized as follows: (i) aging phenotypes prevented or delayed by EOD (Supplementary Table **2**)  Supplementary Data 2
Genes (542): CSF3 SNCA TLR9 LGALS1 B2M PAX7 PURA SPIB DDX4 NAGLU IL3 IRF7 GATA1 HNF1B NRG1 TNFSF11 IL2RG NKX2-3 JAK1 EPO ZDHHC7 FGF19 KLF3 FCGR1A CXCL8 PAF1 IRF2 SMAD3 GLIPR2 IKBKG LILRB3 CHADL IL22 ATXN7 ID3 PIAS3 HOXA7 PTMA HRAS GNA15 AR IL5 TRPV4 CD44 TYROBP TLR3 PGR TXN2 CR1L KLF4 BMP2 RGS10 F2RL1 CRP PRPF19 KIT SPI1 MECP2 SIRPA B4GALNT2 LRP6 CD40LG ST8SIA2 SMARCA4 RAB7A CLDN1 PPP3CA NOS2 PPARG HMGB1 TAP1 ALG6 LGALS3 ADAMTS12 SMARCB1 CYP2E1 TP73 ATOH7 SMARCE1 RHO DUSP1 ERG B4GALT6 IRF3 EIF2AK2 CHRM4 TET2 EGR1 LCN2 IPMK SOST CIDEA HTT COL18A1 ZNF148 EP300 NHLRC1 ELF4 CLEC4M SMARCA2 APP IFNA2 CTDNEP1 CCR1 TERT MTPN MEMO1 G6PC3 CD79A IGF2 MIF ADGRF5 AKT1 IL17C RAF1 IL11 MTG1 IL7 PTPN23 STAT6 ZNF282 NHERF1 PLA2G2D CELA1 SLC16A1 PSEN1 CD74 BCL6 GH1 CTNNB1 SOX10 NPS NBR1 SLC12A6 SCGB3A2 CD79B LRP1 ZNF217 KRAS CEBPD GNMT SOAT1 HNRNPL CNTF GALNS IL6 RFXANK TFEB RFX5 STAT5A KLRC2 NFIC PVALB SP1 PRLR LYN INSR CFI HOXA10 STAT3 SLC4A1 BSCL2 CD200 LEP SLC9A1 FOLR1 JUND ANGPT2 IL6R AGT IL10 WNT3A IL2 NQO1 DNASE2 FZD9 CLTC POU2F1 IL10RA PTPN6 IGF1R TLR2 OSM CSF1 CYP27B1 PROCR M6PR VCAN CAMK4 RUNX3 NR4A1 PRL ACOX1 SOCS1 TGFBR1 ITGB1 CIITA EBI3 CD40 PSEN2 CAMP CDKN1B IFNG SPRED2 MOGS GLIS2 MST1 CREBBP SIM1 HOXA9 FOXA2 GFRA1 ZFP36 HPS1 RNASE2 NCSTN FOXL2 IRF8 PTPRC CTF1 SPIC SND1 PTAFR FOXO1 NME3 JUN TNFRSF9 IL13 CDKN1A ARNT2 FAS TP53 LEPR C3AR1 GPR87 AP1M1 C5 IL4 ANXA1 MSH2 EDN1 CHUK HNF4A TLR4 IKBKE VIP ABCC9 CFD TNFSF12 EZH2 APOA1 TRPC3 S100P OLR1 IL27 PTPN11 WASF1 ESR2 PPP3CB VIPAS39 JAK3 JAK2 CNOT7 SERPINF1 NUMB VHL CEBPB RBBP5 CD99 PRKCZ RPS19 CST5 ID2 JUNB NLRC5 CCR5 TRIM24 LIFR PAK1 NKX2-1 PLG PPM1B NPC1 TGFB1 MRAS CR1 BRD2 SOD1 MEFV NCOR1 PTTG1IP LIF FGF18 PTGER4 RAC2 XDH TGFA APOE HGF SHC1 RILP FAF1 SLC9A3 BCOR C5AR1 MAPK8 IL18 ADAM10 TUBB3 CXCL2 BAX IL1B CXCL12 PLAUR WT1 STK40 ACKR2 DDIT3 IRF4 HSP90B1 IL21 NFAT5 ST8SIA4 BMP7 PTGES MYC LEO1 AP3B1 SOX4 TCF7L2 NFKBIA RELA IL6ST TIAM2 DCX MYD88 RELB B3GALT1 FAM3B FAM20C CHD5 EEF1A2 CFB MBD1 IL17A RFXAP FGF2 AKT2 CDKN2A USP18 ZNF140 PTEN ITK DAZ2 FBXL5 GDF3 NFKB1 IRF1 NR3C1 PALS1 CACNA1A CCL2 SRF PSMB9 TREM1 PPARD ATN1 ATP6AP2 C3 DDOST IGF1 BRCA1 ERBB2 GCM1 PODXL F2 PTPRCAP NEDD9 TAPBP ROBO3 COMT PTGES3 AIM2 IFNGR1 CTLA4 SCGB1A1 NBEAL2 ERAP1 PLAG1 EFEMP1 APCS ESR1 HPX FTMT BTNL2 PGRMC1 ANPEP MYOG TRD PIK3CA MTUS1 CLDN7 B4GALT1 WNT5A PAPPA REL MAVS EPM2A GNAI3 SIX5 ETS2 RETNLB EGFR KDM4B NUBP1 PTGS2 TNF OLIG2 IL32 ALG10 IFNLR1 CSTB IL11RA MGAT4C SUMO3 GFAP GLO1 SEMA5A IRF5 TSC2 SPP1 LASP1 LHX1 IL15 CD28 IFI30 FUT8 ID1 PTH FOS FTL CDH11 CREB1 VPS33B PLAU GFI1 GPX4 OTX2 IKBKB SVIL TNFRSF1A CBFA2T3 ATF4 NFIX APAF1 CD38 ISG15 TGM2 ALG5 KRT17 GPR34 NRAS IFNB1 TNFSF10 MYOC TSHB NOTCH1 KDR LDLR SATB1 CREM MAPK7 CUX1 SMARCC2 FANCC OGA ABCA4 S100A8 HPGDS RHOH PRDM1 CSF3R CEBPE PPARA IFNAR1 HRG POR PRKCD HFE MDK THRB PTX3 AHR CSF2 RSPO2 BID ALX3 INSIG1 FES IFNL1 STING1 RAP1A GPX1 SWAP70 CCL22 FLT3 HSD11B1 STARD4 LRPAP1 COMP PRKAA2 S100A9 TWIST1 NACA IL1A BIRC5 TRIM54 ERBB3 MAPK1 CLEC11A ABCB7 PAX5 ALG8 LECT2 MBD2 SDCBP EGF KITLG DYSF CARM1 SMAD4 AP2M1 F3 NDUFAF3 NKX3-1 KDM6B CEBPA CSF1R ABCC1 STAT1 SUMO2 ZNF281
